Gene lists read by software from the paper's tables and supplementary files (Rummagene). Names were converted to human gene symbols, whatever the organism studied; row order is not kept.

Genes (11): SCARA5 CLEC4M ABO C2CD4B ST3GAL4 DAB2IP STX2 STAB2 VWF TCN2 STXBP5
Column: v1.xml-Table_1-ClosestGene_s

Genes (13): TC2N VWF C2CD4B TCN2 CLEC4M DAB2IP SCARA5 ABO STX2 ST3GAL4 STXBP5 STAB2 RPL3
Column: v1.xml-Table_2-ClosestGene_s

Paper: PMC6438386
